Paper: PMC8443595 (part 3 of 4)
Gene lists read by software from the paper's tables and supplementary files (Rummagene). Names were converted to human gene symbols, whatever the organism studied; row order is not kept.

Column: 41598_2021_97418_MOESM2_ESM.xlsx-PTSD-PPIs-Protein_2
Caption: (BioGRID)60. The GAD, SAD, PTSD, specific phobia, OCD, and panic disorder interactomes (Supplementary Data **S1**)  Supplementary Information 2
Genes (1984): ABCC1, ABL2, ABLIM1, ABLIM3, ABRA, ABRAXAS1, ACD, ACE, ACTA1, ACTB, ACTC1, ACTG1, ACTN3, ACTN4, ADAM17, ADAM9, ADAMTS2, ADAP1, ADCYAP1R1, ADGRG1, ADORA2A, ADRA1A, ADRB2, ADRB3, AFAP1, AFTPH, AGO1, AGO2, AGO3, AGTR1, AGTR2, AHSA1, AIFM1, AIMP2, AIP, AIPL1, AKAP12, AKAP13, AKAP5, AKAP9, AKNAD1, AKT2, ALDOA, ALOX5, ALYREF, AMOT, ANGPTL4, ANKH, ANKRD17, ANKRD28, ANP32B, ANTXR1, ANXA2, ANXA7, AP1M1, APLP2, APOB, APOE, APOM, APP, AQP2, AR, ARF4, ARFGAP1, ARHGAP5, ARHGDIA, ARHGEF1, ARHGEF15, ARID1A, ARID5A, ARL15, ARNT, ARPC1B, ARPC5, ARR3, ARRB1, ARRB2, ARRDC1, ARRDC3, ASGR1, ASGR2, ASH2L, ASMTL, ASPG, ATAD2, ATF4, ATF7IP, ATM, ATN1, ATP1A1, ATR, ATRIP, ATXN1, AURKA, AURKC, AVEN, AVPR1A, BABAM1, BACE1, BAD, BAG1, BAG3, BAG4, BAG6, BAIAP2L1, BAK1, BANP, BAP1, BARD1, BAX, BAZ2A, BBC3, BBLN, BBS4, BCAP31, BCAR1, BCAS2, BCAS3, BCL2, BCL2A1, BCL2L1, BCL2L10, BCL2L11, BCL2L12, BCL2L14, BCL2L2, BCLAF1, BDKRB2, BDNF, BECN1, BFAR, BGN, BHLHE41, BID, BIK, BIRC5, BLK, BLOC1S1, BMAL1, BMAL2, BMF, BNIP1, BNIP2, BNIP3, BNIP3L, BNIPL, BPGM, BRAF, BRAP, BRAT1, BRCA1, BRCA2, BRCC3, BRD7, BRINP1, BRIP1, BRME1, BRMS1, BRSK1, BTBD2, BTF3, BTG2, BTK, BTRC, C1QA, C1orf94, CABYR, CACYBP, CADPS, CADPS2, CALM1, CALM2, CALR, CAMK1, CAMK2A, CAMK2B, CAMK2G, CAMKK1, CANX, CAP1, CAP2, CAPN2, CAPZA1, CARHSP1, CASK, CASP1, CASP2, CASP3, CASP4, CASP8, CASP8AP2, CATSPERT, CAV1, CAVIN2, CBL, CBLL1, CBX1, CBX3, CBX5, CCAR1, CCDC120, CCKBR, CCN2, CCNA1, CCNA2, CCNB1, CCND1, CCNG1, CCNH, CCNT1, CCT2, CCT4, CCT5, CCT8, CD163, CD4, CD5, CD53, CD68, CD81, CD9, CDC25B, CDC25C, CDC27, CDC37, CDC37L1, CDC42, CDC5L, CDC73, CDH1, CDK1, CDK11B, CDK16, CDK2, CDK4, CDK5R1, CDK5R2, CDK7, CDK8, CDK9, CDKN1A, CDKN1B, CDKN2A, CDKN2D, CEACAM1, CEBPA, CEBPB, CELSR2, CENPB, CEP44, CEP57L1, CERS2, CFH, CFL1, CFL2, CFTR, CHAT, CHD9, CHEK1, CHEK2, CHORDC1, CHPF, CHRD, CHUK, CIPC, CIRBP, CITED1, CKS1B, CKS2, CLDN19, CLIC4, CLIC6, CLK2, CLNS1A, CLOCK, CLSPN, CLSTN1, CLU, CMA1, CNN1, CNN2, CNRIP1, CNTF, CNTLN, CNTN4, COL1A1, COMMD1, COMT, COPS5, COPS6, CORO1A, CORO1B, CORO7, COTL1, CPAMD8, CPAP, CPE, CPNE1, CPNE2, CPNE4, CPT1A, CRBN, CREB1, CREBBP, CREM, CRHR1, CRHR2, CRK, CRKL, CRNKL1, CRP, CRY1, CRY2, CRYAA, CRYAB, CRYZL1, CSK, CSNK1A1, CSNK1D, CSNK1E, CSNK2A1, CSNK2A2, CSNK2B, CSRP1, CSTF1, CT45A5, CTBP1, CTBP2, CTCFL, CTNNB1, CTSB, CUBN, CUEDC2, CUL4B, CWC25, CWF19L2, CXCL1, CXCR4, CYCS, CYFIP1, CYFIP2, CYP2C18, CYP2C8, CYRIB, CYTH2, DALRD3, DAP3, DAPK1, DAPK3, DAXX, DAZAP2, DBF4, DBN1, DBP, DCAF6, DCLK2, DCLRE1C, DCN, DCP1B, DDB1, DDX1, DDX17, DDX24, DDX3X, DDX42, DDX5, DDX54, DES, DGKD, DGKZ, DHFR, DHPS, DHX58, DHX9, DICER1, DIS3, DLC1, DLG2, DLG4, DLGAP2, DMAP1, DMRTA1, DMTN, DNAJA1, DNAJA3, DNAJB1, DNAJB4, DNAJC30, DNAJC7, DNASE1, DNHD1, DNM1, DNMT1, DNMT3A, DNMT3B, DNMT3L, DNTTIP2, DOCK3, DOK4, DOK5, DPM1, DRD2, DSN1, DSTN, DTD1, DUSP19, DUSP2, DUT, DVL2, DYNC1H1, DYNLL1, DYNLT1, DYNLT2B, DYRK2, E2F1, E2F4, E2F6, ECD, ECSIT, ECT2, EDEM1, EDF1, EED, EEF1A1, EEF1B2, EEF1D, EEF1G, EEF2, EEF2KMT, EFHC2, EGFR, EGLN1, EGLN2, EGLN3, EGR1, EHHADH, EHMT2, EID1, EIF2AK1, EIF2AK2, EIF2AK3, EIF2B1, EIF2S1, EIF2S2, EIF3B, EIF3I, EIF4A2, EIF4A3, EIF4E, EIF4EBP1, EIF5A, EIF5B, EIF6, ELAVL1, ELK1, ELK4, ELN, ELOA, ELP2, EMD, EMP3, ENC1, ENO1, ENTREP1, EP300, EPAS1, EPB41, EPB41L1, EPB41L2, EPM2AIP1, EPN2, EPOR, EPRS1, EPSTI1, ERAL1, ERBB2, ERBB3, ERBB4, ERBIN, ERCC5, ERCC6, ERG, ERN1, ERO1B, ESR1, ESR2, ESRRA, ESS2, ETS1, ETS2, ETV5, EWSR1, EXOC5, EXOSC1, EXOSC10, EXOSC2, EXOSC4, EXOSC5, EXOSC6, EXOSC7, EXOSC8, EXOSC9, EZH2, EZR, F10, F11R, F8, F9, FABP4, FADD, FAF1, FAM133A, FAM161A, FAM161B, FAM162A, FAM184A, FAM219A, FANCA, FANCC, FANCD2, FARSA, FAS, FBH1, FBL, FBXL12, FBXO25, FBXO31, FBXO44, FBXO7, FCGR1A, FCGR2A, FCGR2B, FES, FEZ1, FEZ2, FGFR1, FHL2, FHL3, FKBP1A, FKBP3, FKBP4, FKBP5, FKBP6, FKBP8, FLAD1, FLCN, FLI1, FLII, FLNA, FLNC, FLT4, FN1, FNIP1, FOS, FOXG1, FOXK2, FOXO1, FOXO3, FOXO4, FRS2, FRS3, FSCN1, FSD2, FSHR, FTH1, FUBP1, FXR1, FXR2, FXYD7, FYN, G3BP2, GABBR2, GABRR1, GABRR2, GADD45A, GADD45B, GADD45G, GAPDH, GAS7, GCAT, GCC1, GCDH, GFAP, GFI1B, GGA1, GGA2, GGA3, GGN, GHR, GHRL, GIPC1, GJA1, GJB1, GLCE, GLI3, GLIS2, GLMN, GLP1R, GLUD1, GLUL, GMFB, GMPPA, GMPR2, GNA11, GNA12, GNA14, GNA15, GNAI1, GNAI2, GNAI3, GNAO1, GNAQ, GNAS, GNAT2, GNAZ, GNB1, GNB2, GNB5, GNG2, GNL3, GNL3L, GNPDA1, GORAB, GOT2, GP6, GPR37, GPRASP1, GPRC5B, GRB2, GRIA1, GRIA2, GRIA3, GRIA4, GRIN1, GRIN2A, GRIN2B, GRIP1, GRK1, GRK2, GRK3, GRK4, GRK5, GRK6, GRM1, GRM5, GRWD1, GSE1, GSK3A, GSK3B, GSN, GTF2B, GTF2E2, GTF2H1, GTF2I, GTF3C1, GTF3C4, GUCY1B1, GZMA, H1-1, H1-2, H1-3, H1-5, H2AC16, H2AC20, H2AC4, H2AX, H2BC21, H2BC5, H3-3A, H3-3B, H3-4, H3C1, HABP4, HAND1, HAND2, HAX1, HBP1, HBS1L, HCK, HCRTR1, HDAC1, HDAC2, HDAC3, HDAC4, HDAC5, HDAC6, HDAC9, HDLBP, HECTD3, HELLS, HERC2, HES1, HEXIM1, HEY1, HGF, HIBADH, HIF1A, HIF3A, HIP1R, HIPK2, HIVEP1, HLA-A, HMGA1, HMGA2, HMGB1, HMGB2, HMGN1, HMGN2, HMMR, HMOX1, HMOX2, HNF4A, HNF4G, HNRNPA1, HNRNPA2B1, HNRNPAB, HNRNPC, HNRNPD, HNRNPK, HNRNPU, HOOK1, HORMAD1, HOXC11, HPCAL4, HPRT1, HR, HRAS, HRK, HSD17B4, HSD3B7, HSF1, HSP90AA1, HSP90AB1, HSP90B1, HSPA14, HSPA1A, HSPA4, HSPA5, HSPA8, HSPB1, HSPB2, HSPB8, HSPD1, HTR1A, HTR1B, HTR1D, HTR4, HTRA1, HTT, HUWE1, ICAM1, IDE, IER3, IFI16, IFIT3, IFIT5, IFNG, IFNGR1, IFNGR2, IGF1R, IKBKB, IKBKE, IKBKG, IL12B, IL12RB1, IL12RB2, IL15, IL1B, IL1R1, IL1R2, IL1RAP, IL2, IL2RA, IL2RB, IL2RG, IL6R, IL6ST, IL7R, ILF3, INCA1, ING1, INPP1, INPP5K, INSR, IP6K2, IQSEC1, IRAK1, IRF1, IRF2, IRF3, IRF4, ISL1, ITGA5, ITGAL, ITGAM, ITGB1, ITGB2, ITGB3BP, ITGB4, ITIH5, ITM2B, ITPKA, ITPKB, ITPR1, ITPRID2, JAK1, JAK2, JAK3, JMY, JUN, JUNB, JUND, JUP, KARS1, KAT2B, KAT5, KCNA3, KCNC1, KCNE1, KCNE3, KCNE4, KCNJ6, KCNJ9, KCNK3, KCNQ2, KCTD13, KDM1A, KDM5A, KDR, KEAP1, KHDRBS1, KIAA0513, KIDINS220, KIF1A, KIF1B, KIT, KLF4, KLF5, KLF6, KLK5, KLK9, KMT2A, KMT5B, KPNA1, KPNA2, KPNA6, KRAS, KRT10, KRT18, KRT19, KRT31, KRT40, KRT5, KRT8, KRT85, KRTAP10-8, KRTAP5-9, KRTCAP3, LAMA4, LAMC3, LAMTOR5, LARS1, LASP1, LATS2, LCAT, LCK, LCMT1, LCOR, LDB1, LDHC, LDLR, LDOC1, LEP, LGALS13, LGALS9B, LIG1, LIG4, LITAF, LMAN1, LMBR1L, LMNA, LMNB1, LMNTD1, LMO3, LMO4, LMO7, LMOD1, LONP1, LONRF1, LOXL4, LPXN, LRIF1, LRP1, LRP2, LRP8, LRRK1, LRRK2, LSM1, LSM7, LSM8, LTF, LYN, LYZ, MACROH2A1, MAD1L1, MAFF, MAGEA1, MAGED1, MAN2C1, MAP1A, MAP1B, MAP1LC3A, MAP2, MAP3K1, MAP3K14, MAP3K3, MAP4K4, MAPK1, MAPK11, MAPK14, MAPK15, MAPK3, MAPK6, MAPK7, MAPK8, MAPK8IP2, MAPKAP1, MAPKAPK2, MAPT, MARCKS, MARCKSL1, MAST1, MBP, MBTPS1, MC4R, MCAM, MCFD2, MCL1, MCMBP, MCRS1, MDC1, MDM2, MDM4, MECP2, MED1, MED10, MED12, MED13, MED14, MED16, MED17, MED20, MED21, MED23, MED24, MED25, MED27, MED6, MED7, MEN1, MEOX1, MEOX2, MEP1A, MEP1B, MET, MEX3D, MGMT, MID1IP1, MID2, MIF4GD, MIS12, MKNK2, MKRN3, MLH1, MLLT3, MME, MMP17, MMP2, MMS19, MNAT1, MOAP1, MOB1A, MOB3C, MOCS3, MPDZ, MPG, MPHOSPH6, MRE11, MRGBP, MRPL4, MRPS18B, MS4A2, MSH2, MSH3, MSH6, MSN, MSX2, MT-ATP8, MT-ND1, MT-ND5, MTA1, MTA2, MTBP, MTCH2, MTHFD1, MTNR1A, MTOR, MTREX, MUC1, MVP, MX1, MYBBP1A, MYC, MYD88, MYDGF, MYH6, MYH9, MYLK, MYO18B, MYO1E, MYOC, MYOD1, MYOZ1, MZB1, NAA38, NAB1, NAB2, NACA, NAP1L4, NAT10, NBN, NCALD, NCAM1, NCF1, NCK1, NCK2, NCOA1, NCOA2, NCOA3, NCOA4, NCOA6, NCOA7, NCOR1, NCOR2, NCS1, NDC80, NDEL1, NDFIP1, NDRG1, NDUFA13, NEBL, NECAB2, NEDD4, NEDD4L, NEFM, NEK6, NELFB, NF2, NFATC1, NFATC2, NFE2L2, NFKB1, NFKB2, NFKBIA, NFYA, NFYC, NGB, NGFR, NHERF1, NHERF2, NHP2, NIF3L1, NKAP, NKAPL, NLRP1, NME1, NME2, NMI, NMNAT1, NMT2, NOC2L, NOL3, NOLC1, NONO, NOP53, NOP56, NOS1, NOS1AP, NOS2, NOS3, NOSIP, NOTCH1, NOXA1, NPAS2, NPC2, NPFF, NPFFR2, NPIPB3, NPM1, NPPA, NPY, NPY1R, NPY2R, NPY5R, NR0B2, NR1D1, NR1D2, NR1H2, NR1H3, NR1H4, NR2C1, NR2C2, NR2E3, NR2F1, NR2F2, NR3C1, NR3C2, NR4A1, NRAP, NRAS, NRGN, NRIP1, NSD1, NSD2, NSD3, NSF, NSL1, NSMAF, NT5E, NTAQ1, NTF3, NTF4, NTRK2, NUCKS1, NUCLEOLIN, NUDT21, NUFIP1, NUFIP2, NUMB, NUP153, NUP54, OBSCN, OCLN, OLA1, OLFM2, ONECUT1, OPRD1, OPRM1, OSGEP, OSMR, OSTF1, OTUB1, OXT, OXTR, P2RX7, P4HB, PA2G4, PABPC1, PABPN1, PACSIN1, PAFAH1B1, PAFAH1B3, PAGR1, PAK1, PAK2, PAK6, PALB2, PAM, PANX1, PARG, PARK7, PAWR, PBX1, PBXIP1, PCDHA4, PCMT1, PCNA, PCSK9, PCYT1A, PDCD4, PDE4D, PDE9A, PDGFRA, PDGFRB, PDIA2, PDIA3, PDIK1L, PDK1, PDK2, PDLIM5, PDLIM7, PDPK1, PDS5A, PEA15, PEBP1, PEG3, PELP1, PER2, PER3, PEX5, PFDN1, PFDN4, PFKFB1, PFKFB2, PFKM, PFN1, PFN2, PGAM2, PGC, PGK1, PGR, PHACTR4, PHB1, PHB2, PHF12, PHF7, PHLDB3, PHYH, PIAS1, PIAS2, PIAS3, PIAS4, PICK1, PIK3CA, PIK3R1, PIK3R3, PILRB, PIM1, PIN1, PISD, PITX1, PIWIL1, PIWIL2, PIWIL4, PJA1, PKD2L1, PKM, PKMYT1, PLA2G12A, PLA2G2A, PLA2G2D, PLA2G4A, PLA2G4C, PLCB1, PLCG1, PLD1, PLD2, PLEKHA6, PLEKHF2, PLG, PLK1, PLTP, PMAIP1, PMCH, PMF1, PML, PNO1, PNOC, PNRC1, PNRC2, POLA2, POLB, POLE, POLR1B, POLR1D, POLR2A, POLR2D, POLR2G, POLR2H, POLR2K, POM121, POMGNT1, POT1, POU1F1, POU2F1, POU2F2, POU4F1, POU4F2, PPARA, PPARD, PPARG, PPARGC1A, PPARGC1B, PPFIA1, PPHLN1, PPIB, PPID, PPIL2, PPL, PPM1A, PPM1D, PPM1E, PPP1CA, PPP1CB, PPP1CC, PPP1R10, PPP1R13B, PPP1R14A, PPP1R9B, PPP2CA, PPP2R1A, PPP2R1B, PPP2R5A, PPP2R5C, PPP2R5D, PPP2R5E, PPP3CA, PPP3CC, PPP5C, PQBP1, PRADC1, PRAM1, PRDM2, PRDX1, PRDX2, PRDX3, PREP, PRKAA2, PRKAB2, PRKACA, PRKACB, PRKAG3, PRKCA, PRKCD, PRKCI, PRKCSH, PRKCZ, PRKD1, PRKD3, PRKDC, PRKG1, PRKN, PRKRA, PRMT1, PRMT2, PRMT6, PRNP, PROC, PROS1, PROSER2, PROX1, PRPF19, PRPF3, PRPF40A, PRPF6, PRTFDC1, PRTN3, PSAP, PSEN1, PSMA1, PSMA3, PSMA6, PSMA7, PSMB1, PSMB4, PSMC3, PSMC3IP, PSMC5, PSMD1, PSMD10, PSMD11, PSMD4, PSMD9, PSME3, PSMG1, PSPC1, PTEN, PTGDS, PTGER1, PTGES3, PTGIR, PTHLH, PTK2, PTMA, PTMS, PTN, PTPN1, PTPN11, PTPN12, PTPN2, PTPN6, PTPRN, PXN, RAB27A, RAB2A, RAB3A, RAB3GAP2, RAB4A, RAB8A, RABAC1, RABL6, RAC1, RAC2, RAC3, RACK1, RAD23A, RAD50, RAD51, RAD54L2, RAD9A, RAF1, RALBP1, RAN, RANBP1, RANBP2, RANBP9, RAP2C, RAPGEF2, RARA, RASD1, RASGRF1, RASSF1, RASSF5, RASSF6, RB1, RBBP4, RBBP6, RBBP7, RBBP8, RBCK1, RBFOX2, RBL1, RBL2, RBM14, RBM23, RBM38, RBM39, RBM5, RC3H1, RCC1, RCC1L, RCHY1, RDX, REL, RELA, RESF1, REXO4, RFC1, RFPL2, RFWD3, RFX4, RGS10, RGS11, RGS17, RGS19, RGS2, RGS20, RGS3, RGS5, RGS6, RGS7, RGS8, RGS9, RHEB, RHO, RHOA, RHOBTB2, RHOD, RHOU, RICTOR, RIDA, RIGI, RIPK1, RLIM, RNF10, RNF126, RNF14, RNF183, RNF216, RNF31, RNF32, RNF4, RNF41, RNF8, RORA, RORB, RORC, RPA2, RPAP3, RPGRIP1, RPL10, RPL10A, RPL11, RPL13A, RPL15, RPL22, RPL23, RPL26, RPL31, RPL36A, RPL4, RPL5, RPL9, RPS23, RPS27, RPS27A, RPS27L, RPS3, RPS3A, RPS4X, RPS5, RPS6, RPS6KA1, RPS6KA3, RPS6KA6, RPS6KB1, RPS6KB2, RPS7, RRAD, RRAS, RRM2B, RRP1, RSL1D1, RTCB, RTKN2, RTL10, RTN4, RUNX1, RUNX1T1, RUVBL2, RWDD2B, RWDD4, RXRA, RXRB, RYBP, RYR2, S100A1, S100A10, S100A11, S100A2, S100A4, S100A6, S100B, S1PR1, SACM1L, SAFB, SAFB2, SAMHD1, SARNP, SARS2, SCARB1, SCGB1A1, SCN10A, SCN1B, SCN2A, SCNN1B, SCRIB, SCTR, SDC2, SDC4, SDCBP, SDCBP2, SDHC, SDK2, SEC61A1, SELL, SEMG1, SEMG2, SENP3, SERBP1, SERPINB5, SERPINB9, SERTAD1, SESN2, SESTD1, SET, SETD7, SETDB1, SETX, SF1, SF3B2, SF3B4, SFN, SFPQ, SGK1, SGTA, SH2B1, SH2B2, SH3BP4, SH3GL2, SH3GLB1, SHBG, SHC1, SHC2, SHC3, SHH, SHKBP1, SHMT2, SHPK, SIAH1, SIAH2, SIM1, SIRT1, SIRT2, SIRT3, SIVA1, SKA1, SKA2, SKIL, SKP1, SKP2, SLC18A2, SLC1A1, SLC1A3, SLC2A1, SLC2A4, SLC30A9, SLC34A1, SLC3A2, SLC52A2, SLC6A3, SLC6A4, SLC6A9, SMAD2, SMAD3, SMAD4, SMAD9, SMARCA2, SMARCA4, SMARCB1, SMARCC1, SMARCD1, SMARCD3, SMARCE1, SMC1A, SMC3, SMG7, SMN1, SMURF1, SMURF2, SMYD2, SMYD3, SNAP23, SNAP25, SNCA, SNCG, SND1, SNRNP200, SNRNP70, SNTA1, SNX3, SNX6, SOD1, SORBS2, SORT1, SOS1, SOX30, SP1, SP3, SPAG1, SPAG5, SPATA4, SPC24, SPIN2A, SPN, SPNS1, SPP1, SPTAN1, SPTBN2, SPTBN4, SQSTM1, SRA1, SRC, SREBF1, SREBF2, SREK1, SRPK1, SRPK2, SRSF11, SRSF3, SSH1, SSH2, SSH3, SSTR5, SSX2IP, ST13, STAC2, STAP2, STARD13, STAT1, STAT3, STAT4, STAT5A, STAT5B, STAT6, STAU1, STIP1, STK11, STMN1, STRN, STRN3, STUB1, STX1A, STX4, STXBP1, STXBP3, SUGT1, SUMO1, SUMO4, SUV39H1, SVIL, SYCE3, SYK, SYN1, SYN2, SYN3, SYNCRIP, SYNJ2BP, SYT1, SYT6, TAB2, TADA2A, TADA3, TAF1, TAF10, TAF1A, TAF1B, TAF2, TAF9, TANC1, TAP1, TARBP2, TARS1, TATDN2, TBK1, TBP, TBX21, TBXA2R, TCAP, TCEA2, TCEANC, TCERG1, TCF20, TCL1A, TDG, TDO2, TDRD3, TEK, TEP1, TERF1, TERT, TEX101, TEX44, TFG, TFIP11, TGFB1I1, TGFBR1, TGFBR2, TGM2, THOC3, THOC5, THOP1, THRA, THRB, TIAM1, TIMM29, TINF2, TJP1, TK1, TLE4, TLL1, TLR8, TM9SF1, TMBIM6, TMEM14B, TMEM184C, TMF1, TMPRSS12, TMSB4X, TNF, TNFAIP3, TNFRSF14, TNFRSF1A, TNFRSF1B, TNIK, TNK2, TNNI1, TNNI2, TNNI3, TNNT2, TNP1, TNP2, TNS2, TNS4, TOMM20, TOMM34, TOMM40, TOMM70, TOP1, TOP2A, TOPBP1, TP53, TP53AIP1, TP53BP1, TP53BP2, TP53I3, TP53RK, TP63, TP73, TPH1, TPM1, TPM2, TPM3, TPPP, TPR, TPT1, TPTE2, TRADD, TRAF2, TRAF4, TRAF5, TRAF6, TRAM1, TRIB1, TRIM13, TRIM15, TRIM23, TRIM24, TRIM25, TRIM27, TRIM28, TRIM29, TRIM32, TRIM4, TRIM41, TRIM46, TRIM59, TRIM74, TRIM9, TRIP13, TRIP4, TRPC3, TRPV5, TRPV6, TRRAP, TSC2, TSC22D2, TSEN54, TSG101, TSGA10IP, TSHR, TTF1, TTK, TTR, TUBA1B, TUBA1C, TUBA4A, TUBB, TUBG1, TUFM, TULP2, TXLNA, TXN, TXN2, TXNDC17, TXNRD1, TYRO3, UBB, UBC, UBE2A, UBE2D1, UBE2D2, UBE2D3, UBE2E1, UBE2E2, UBE2E3, UBE2G2, UBE2I, UBE2J1, UBE2K, UBE2L3, UBE2M, UBE2N, UBE2T, UBE2U, UBE2W, UBE2Z, UBE3A, UBE4B, UBQLN1, UBQLN4, UBTF, UBXN1, UCHL1, UCN, UCN2, UCN3, UHMK1, UHRF1, UHRF2, UIMC1, UNC45A, UPF2, USF1, USF2, USH2A, USHBP1, USP15, USP19, USP2, USP25, USP48, USP49, USP50, USP7, VAC14, VAPA, VAV3, VCL, VCP, VDAC1, VDAC2, VEGFA, VEGFB, VEGFC, VHL, VIP, VIPR1, VIPR2, VKORC1, VLDLR, VSNL1, VTN, VWF, WASF1, WASF2, WASF3, WASL, WBP2, WDR6, WFS1, WIPI1, WLS, WNK1, WNK4, WNT2B, WT1, WTIP, WWC1, WWC2, WWC3, WWOX, XBP1, XIAP, XK, XPC, XPO6, XRCC1, XRCC5, XRCC6, XRN1, XRN2, YARS1, YBX1, YWHAB, YWHAE, YWHAG, YWHAH, YWHAQ, YWHAZ, YY1, YY1AP1, ZBTB16, ZBTB17, ZBTB20, ZBTB24, ZBTB3, ZBTB9, ZDHHC23, ZFP36, ZFYVE26, ZNF133, ZNF280D, ZNF350, ZNF398, ZNF420, ZNF423, ZNF490, ZNF496, ZNF558, ZSCAN1, ZSCAN21, ZXDC, ZYX

Column: 41598_2021_97418_MOESM2_ESM.xlsx-SAD-PPIs-Protein_1
Caption: (BioGRID)60. The GAD, SAD, PTSD, specific phobia, OCD, and panic disorder interactomes (Supplementary Data **S1**)  Supplementary Information 2
Genes (180): ADCY5, ADORA2A, ADRA1A, ADRA2A, ADRB1, ADRB2, AKAP9, AKT1, AKT2, APP, ARRB1, ARRB2, AVP, BCL2L11, BDNF, BMF, BRCA1, CALM1, CALR, CANX, CASK, CCND1, CD1B, CDKN1B, CEP126, CHD3, CLOCK, CLTA, CNTN2, CNTNAP2, COMT, COPB1, CRH, CRHR1, CRMP1, CTR9, CTSB, CTSD, CYB5A, CYP2C9, CYP2D6, DDR1, DLG1, DLG4, DLGAP1, DLGAP2, DNAL4, DNM2, DRD2, DYNC1I1, DYNLL1, DYNLL2, EGFR, EPAS1, EPB41, EPB41L1, EPB41L3, ERBB2, ESR1, ESR2, EWSR1, FGFR1, FLNA, FMR1, FOXO1, FXR1, FXR2, FZD5, GBA1, GIT1, GNA15, GNAI1, GNAI2, GNAI3, GNAQ, GNAS, GPHN, GPR26, GPRIN2, GRB2, GRIA2, GSK3B, HMBOX1, HOMER3, HSPA1A, HSPA8, HTR1A, HTR1B, JUNB, KCNA2, KCNJ6, KMT2A, LIG1, LNX1, MACF1, MAPK1, MAPK3, MDFI, MEOX1, MEOX2, MTNR1A, MTUS2, MYO5A, NCAM1, NEDD4, NEK1, NINL, NOS1, NOS3, NPAS2, NSF, NTF3, NTRK2, NUCLEOLIN, OXT, OXTR, PAK1, PAM, PICK1, PIN1, PPP2CA, PPP2R1A, PPP2R5A, PREP, PRKAA1, PRKCA, PRKCB, PRKCG, PRKCSH, PRKG1, PRKN, PSAP, PTK2, RAB2A, RAB5A, RABAC1, RANBP9, RAP1B, RASGRP3, REEP5, RGS2, RHEB, RORC, RPS6KA1, S1PR1, S1PR3, SCN5A, SECISBP2L, SFN, SH3GL2, SH3GL3, SKAP1, SLC6A2, SLC6A3, SLC6A4, SMAD2, SMAD3, SMAD9, SNCA, SPAG5, SRPK1, SSTR5, TGFB1I1, THAP10, TK1, TSC1, TSC2, UBC, UBE2I, UBE3A, XIAP, XRCC6, YBX1, YWHAB, YWHAE, YWHAG, YWHAH, YWHAQ, YWHAZ, ZBTB48

Column: 41598_2021_97418_MOESM2_ESM.xlsx-SAD-PPIs-Protein_2
Caption: (BioGRID)60. The GAD, SAD, PTSD, specific phobia, OCD, and panic disorder interactomes (Supplementary Data **S1**)  Supplementary Information 2
Genes (231): ADRB1, AGO3, AKAP9, AKT2, AKT3, APP, ARFGAP1, ARRB1, ARRB2, BACE1, BBS10, BCL2L11, BDNF, BEST1, BMAL2, BMF, BRCA1, CADPS, CADPS2, CALM1, CALR, CASK, CBY2, CDKN1B, CELSR1, CEP126, CLIC6, CLOCK, CNTN2, CNTNAP2, COPB1, COPB2, COPS6, CPE, CPEB2, CRHR1, CTR9, CTSB, CTSD, CYFIP1, CYFIP2, CYP2D6, DLG1, DLG4, DLGAP1, DLGAP2, DNM2, DRD2, DUSP21, DYNLL1, DYNLL2, EGFR, EIF3L, EPB41, EPB41L1, EPB41L3, ERBB2, ESR1, ESR2, EWSR1, F11R, FBXL6, FBXW5, FLNA, FOXO1, FSD2, FXR1, FXR2, FZD5, GABBR2, GDE1, GIPC1, GIT1, GNA15, GNAI1, GNAI2, GNAI3, GNAO1, GNAQ, GNAS, GNAZ, GNB5, GOPC, GPHN, GPRASP1, GPRASP2, GPRIN2, GRB2, GRIA2, GSK3B, HAUS5, HMBOX1, HOMER3, HSPA1A, HSPA8, HTR1A, HTR1B, HTR1D, IER3IP1, IHO1, INCA1, INPP5K, JUNB, KCNA2, KCNJ6, KCNJ9, KLK8, KMT2A, LNX1, LRFN1, MACF1, MAFF, MAGI2, MAGI3, MANEA, MAPK1, MAPK3, MAPKAPK2, MBTPS1, MDFI, MEOX1, MEOX2, METTL18, MON1A, MORN3, MTNR1A, MTUS2, MYO5A, NCAM1, NCS1, NEDD4, NINL, NIPSNAP1, NLGN3, NOS1, NOS3, NSF, NTF3, NTRK2, NUCLEOLIN, NUFIP1, NUFIP2, OXT, OXTR, PAK1, PAM, PAWR, PICK1, PIN1, POR, PPP1R9B, PPP2CA, PPP2R1A, PPP2R5A, PRAG1, PREP, PRKAA1, PRKCA, PRKCB, PRKCG, PRKCSH, PRKG1, PRKN, PSAP, PTK2, RABAC1, RABEP1, RACK1, RANBP9, RAP1B, RASGRP3, RBM14, REDIC1, REEP5, RGS2, RHEB, RHOU, RIN3, RORC, RPS6KA1, S1PR1, SCN5A, SF3B2, SFN, SH3GL2, SH3GL3, SKAP1, SLC6A2, SLC6A3, SLC6A4, SMAD2, SMAD3, SMAD9, SNCA, SNTA1, SORT1, SPAG5, SRPK1, SSTR5, STAU1, STX1A, TBC1D7, TDRD3, TGFB1I1, TK1, TSC1, TSC2, TSPAN15, TUBB2B, TXNDC17, UBC, UBE2I, UBE3A, UCN, UCN3, USP4, VPS29, WDR74, XIAP, XRCC6, YBX1, YWHAB, YWHAE, YWHAG, YWHAH, YWHAQ, YWHAZ, ZBED1, ZMIZ1, ZNF579, ZYX

Column: 41598_2021_97418_MOESM2_ESM.xlsx-Specific_Phobia-PPIs-Protein_1
Caption: (BioGRID)60. The GAD, SAD, PTSD, specific phobia, OCD, and panic disorder interactomes (Supplementary Data **S1**)  Supplementary Information 2
Genes (465): A2M, ABL1, ABL2, ACE, ACTA2, ACTB, ACTN1, ACTN2, ACTN3, ACTN4, ACVR1, ADA, ADORA2A, AGT, AGTR2, AHR, AIRE, AKAP9, AKT1, ANAPC7, AP1B1, APC, APEX1, APP, AR, ARHGDIA, ARIH2, ARNT, ARSF, ASCL1, ASH2L, ATF1, ATF2, ATF3, ATF4, ATP12A, ATR, ATXN3, BAG6, BCL3, BCL6, BDKRB2, BMAL1, BRCA1, C1R, CALM1, CALR, CAMK1, CAMK4, CAMKK2, CANX, CARM1, CASK, CAT, CCNB1, CCND1, CDC25B, CDH2, CDK1, CDK2, CDKN1A, CDX2, CEBPA, CEBPB, CEBPD, CFH, CHD4, CHUK, CITED2, CLOCK, CLTC, CNOT4, COMT, COPS2, CREB1, CREBBP, CREM, CRX, CRYAB, CSK, CSNK2A1, CSNK2A2, CTBP1, CTBP2, CTF1, CTNNB1, CUX1, CXCL8, CYFIP2, DACH1, DAO, DAXX, DBP, DDIT3, DDX5, DEK, DNA2, DRD2, DTX1, E2F1, E2F3, E2F5, EBF1, EEF1A1, EEF2, EFNB3, EGR1, EHHADH, ELF3, ELK1, EMP3, EP300, EPAS1, EPB41, EPB41L1, EPO, ESR1, ESR2, ETS1, ETS2, ETV1, ETV4, EWSR1, FEN1, FGFR1, FHL2, FLNA, FMR1, FOS, FOSB, FOSL1, FOSL2, FOXM1, FOXO1, FOXO3, FOXO4, FXR1, FXR2, GAA, GABBR2, GABPA, GATA1, GATA2, GATA3, GATA4, GATA6, GCKR, GCM1, GLI3, GLUL, GMEB1, GNAI2, GNAI3, GNAZ, GOLGA2, GPM6A, GPR26, GPS2, GRB2, GRIA2, GTF2B, H1-1, H1-3, H2AC20, H2AC4, H2BC21, H2BC3, H3-3A, H3-4, H3C1, H4C1, H4C14, HCK, HDAC1, HDAC3, HDAC6, HIF1A, HIPK2, HLF, HMGA1, HMGB1, HMGB2, HMGN1, HMGN2, HNF1A, HNF1B, HNF4A, HNRNPU, HOXA10, HOXA11, HOXA9, HOXB1, HOXB6, HOXB7, HOXB9, HOXD10, HOXD12, HOXD13, HOXD4, HSF1, HSPA1A, HTR1A, HTR1B, HTT, IKBKB, IKBKG, ILF2, ILF3, IMMT, ING1, ING2, ING5, IRF1, IRF2, IRF3, IRF7, JUN, JUNB, JUND, KAT2A, KAT2B, KAT5, KAT6A, KCNJ6, KEAP1, KLF2, KLF4, KLF5, KMT2A, KPNA2, KRT18, KRT31, LEF1, LIG4, LYN, MAF, MAFG, MAGEA11, MAGED1, MAOA, MAP2K1, MAP3K5, MAPK1, MAPK10, MAPK14, MAPK3, MAPK8, MAPT, MAX, MC4R, MCL1, MCM2, MCM3, MCM4, MCM5, MDC1, MDM2, MDM4, MECOM, MEF2A, MEF2C, MEF2D, MEOX1, MEP1A, MEP1B, MGMT, MITF, MKNK1, MMP7, MN1, MPG, MRE11, MSH2, MSH6, MSX1, MTOR, MYB, MYBL1, MYBL2, MYC, MYH9, MYOD1, NAP1L1, NAP1L4, NBN, NCOA1, NCOA2, NCOA3, NCOA6, NDRG1, NEDD4, NEUROD1, NEUROG1, NFATC1, NFATC2, NFATC4, NFE2, NFE2L2, NFIA, NFIC, NFKB1, NFYB, NGF, NGFR, NKX2-1, NOTCH1, NPAS2, NPFF, NPM1, NPY, NPY5R, NR1H2, NR1H4, NR1I2, NR2F2, NR3C1, NR4A1, NR5A1, NSF, NTRK1, NUCLEOLIN, NUFIP2, ONECUT1, ORC2, P2RX7, PAK2, PARP1, PAWR, PAX5, PAX6, PAXIP1, PCNA, PEX5, PHOX2A, PIAS1, PIAS3, PIN1, PLAGL1, PLG, PLSCR1, PML, POLB, POLR2A, POU1F1, PPARA, PPARD, PPARG, PPARGC1A, PPIB, PPP1CC, PPP2R1A, PPP2R5C, PRKACA, PRKCA, PRKCB, PRKCD, PRKDC, PRL, PRLR, PRMT1, PROX1, PSME3, PTMA, PTPN11, RAD23A, RAN, RANBP9, RB1, RBBP4, RBBP7, RBM14, REL, RELA, RORA, RPS6KA1, RPS6KA3, RPS6KA5, RPS6KB1, RPS6KB2, RUNX1, RUNX2, RUNX3, RUVBL2, RXRG, S1PR1, S1PR3, SATB1, SELENOP, SET, SETD1A, SGCE, SH3GL1, SIRT1, SKP2, SLC6A2, SLC6A3, SLC6A4, SMAD1, SMAD2, SMAD3, SMAD4, SMAD5, SMAD7, SNAI1, SNW1, SOX9, SP1, SP3, SPI1, SRC, SREBF1, SREBF2, SRF, SRY, SS18, STAT1, STAT2, STAT3, STAT5A, STAT5B, STAT6, STX1A, SUMO1, SUMO2, SUV39H1, SVIL, TADA3, TAL1, TCF3, TCF4, TCF7L2, TDG, TERF2, TFAP2A, TFDP1, TGFB1I1, THRA, TP53, TP53BP1, TP63, TP73, TRAF2, TRIP10, TSG101, TWIST1, UBC, UBE2D1, UBE2I, UBQLN1, UBTF, USF2, VDR, WT1, XRCC6, YBX1, YWHAH, YWHAZ, YY1, ZBTB16, ZBTB17, ZBTB48, ZBTB49, ZEB1, ZFPM2, ZNF76

Column: 41598_2021_97418_MOESM2_ESM.xlsx-Specific_Phobia-PPIs-Protein_2
Caption: (BioGRID)60. The GAD, SAD, PTSD, specific phobia, OCD, and panic disorder interactomes (Supplementary Data **S1**)  Supplementary Information 2
Genes (589): ABL2, ACE, ACSM5, ACTB, ACTN2, ACTN3, ADORA2A, AGTR2, AKAP9, ALKBH4, ALX1, ANAPC5, ANAPC7, APC, APP, AR, ARIH2, ARNT, ASH2L, ATF2, ATF4, ATF5, ATR, ATXN3, AUTS2, BAG6, BCAS2, BCL3, BMAL1, BRCA1, BRMS1, CADPS, CADPS2, CALCOCO1, CALM1, CALR, CAMK1, CAMKK2, CARM1, CASK, CAT, CCNB1, CCND1, CDC25B, CDK1, CDK2, CDK5RAP3, CDKN1A, CDT1, CDX2, CEBPA, CEBPB, CEBPD, CEP63, CFH, CHD4, CHUK, CITED1, CITED2, CITED4, CLIC6, CLOCK, CLTC, CNOT3, CNOT4, COPS2, COPS6, CPAP, CPSF4, CREB1, CREBBP, CREM, CRX, CRYAB, CSK, CSNK2A1, CSNK2A2, CTBP1, CTBP2, CTF1, CTNNB1, CUX1, CWC15, CXCL8, CXXC1, CYFIP1, CYFIP2, CYTH2, DACH1, DAXX, DBP, DDIT3, DDX17, DDX24, DDX5, DECR2, DEK, DRD2, DUX4, E2F1, E2F3, E2F5, EBF1, EEF1A1, EGR1, EHHADH, EID1, EID2, EID3, EIF2B1, ELF3, ELK1, EMB, EMP3, EP300, EPAS1, EPB41, EPB41L1, EPO, ESR1, ESR2, ETS1, ETS2, ETV1, ETV4, EWSR1, FBXL19, FBXL5, FEN1, FGFR1, FHL2, FLNA, FOS, FOSB, FOSL1, FOSL2, FOXM1, FOXO1, FOXO3, FOXO4, FOXP3, FSD2, FXR1, FXR2, GAA, GABBR2, GABPA, GAK, GATA1, GATA2, GATA3, GATA4, GATA5, GATA6, GCKR, GCM1, GHRL, GIPC1, GLI3, GLUL, GMEB1, GMEB2, GNAI2, GNAI3, GNAZ, GNB5, GOLGA2, GPBP1, GPS2, GRB2, GRIA2, GRIP1, GTF2B, H1-1, H1-3, H2AC20, H2AC21, H2AC4, H2BC21, H2BC3, H3-3A, H3-4, H3C1, H3C14, H4C1, H4C14, H4C16, H4C9, HAND2, HBP1, HCK, HDAC1, HDAC3, HDAC6, HEMGN, HERC1, HIF1A, HIPK2, HLF, HMGA1, HMGB1, HMGB2, HMGN1, HMGN2, HNF1A, HNF1B, HNF4A, HNRNPU, HNRNPUL1, HOXA10, HOXA11, HOXA9, HOXB1, HOXB2, HOXB3, HOXB4, HOXB6, HOXB7, HOXB9, HOXD10, HOXD12, HOXD13, HOXD4, HPS6, HSF1, HSPA1A, HTR1A, HTR1B, HTR1D, HTT, IKBKB, IKBKG, ILF2, ILF3, IMMT, INCA1, ING1, ING2, ING4, ING5, IRF1, IRF2, IRF3, IRF5, IRF7, ITIH3, JDP2, JMY, JUN, JUNB, JUND, KAT2A, KAT2B, KAT5, KAT6A, KCNJ6, KCNJ9, KCTD5, KDM3B, KEAP1, KHDRBS1, KLF1, KLF13, KLF2, KLF4, KLF5, KMT2A, KPNA2, KPNA6, KRT18, KRT31, KRTAP10-8, LDLR, LEF1, LIG4, LYN, MAF, MAFG, MAGEA11, MAGED1, MAML1, MAML2, MAP2K1, MAP3K5, MAPK1, MAPK10, MAPK14, MAPK3, MAPK8, MAPT, MAX, MBD2, MCL1, MCM2, MCM3, MCM3AP, MCM4, MCM5, MDC1, MDM2, MDM4, MECOM, MED25, MEF2A, MEF2C, MEF2D, MEOX1, MEP1A, MEP1B, MGMT, MIER1, MITF, MKNK1, MN1, MORF4L1, MPG, MRE11, MSH2, MSH6, MSTO1, MSX1, MTOR, MYB, MYBL1, MYBL2, MYC, MYH9, MYOD1, N4BP2, NAMPT, NAP1L1, NAP1L4, NBN, NCOA1, NCOA2, NCOA3, NCOA6, NCS1, NDRG1, NEDD1, NEDD4, NEIL2, NEUROD1, NEUROG1, NFATC1, NFATC2, NFATC4, NFE2, NFE2L2, NFIA, NFIC, NFKB1, NFYB, NGF, NGFR, NKX2-1, NLK, NOTCH1, NOXA1, NPAS2, NPAT, NPFF, NPFFR2, NPM1, NPY, NPY1R, NPY2R, NPY5R, NR1H2, NR1H4, NR1I2, NR2F2, NR3C1, NR4A1, NR5A1, NSF, NTRK1, NUCLEOLIN, NUFIP1, NUFIP2, NUP98, NUPR1, NUTM1, OLIG2, ONECUT1, ORC2, P2RX7, PAK2, PAM16, PANX1, PAWR, PAX5, PAX6, PAX8, PAXIP1, PBX1, PCK2, PCMT1, PCNA, PDHX, PELP1, PEX5, PIAS1, PIAS3, PIN1, PLAGL1, PLG, PLSCR1, PLSCR2, PMCH, PML, POLB, POLD2, POLR2A, POU1F1, POU2F3, POU3F2, PPARA, PPARD, PPARG, PPARGC1A, PPIB, PPP1CC, PPP1R9B, PPP2R1A, PPP2R5C, PRKACA, PRKCA, PRKCB, PRKCD, PRKDC, PRL, PRLR, PRMT1, PROX1, PSME3, PTMA, PTPN11, PYGO2, RAD23A, RAD50, RAN, RANBP9, RB1, RBBP4, RBBP7, RBCK1, RBM14, RECQL4, REL, RELA, RORA, RPL27, RPS6KA1, RPS6KA3, RPS6KA5, RPS6KB1, RPS6KB2, RUNX1, RUNX2, RUVBL2, RXRG, S1PR1, SATB1, SAV1, SELENOP, SENP3, SERTAD1, SERTAD2, SERTAD3, SET, SETD1A, SF3B2, SGCE, SH3GL1, SIRT1, SIRT2, SKP2, SLC6A2, SLC6A3, SLC6A4, SMAD1, SMAD2, SMAD3, SMAD4, SMAD5, SMAD7, SNAI1, SND1, SNIP1, SNW1, SORCS3, SORT1, SOX9, SP1, SP3, SPAG5, SPHK1, SPI1, SPIB, SRC, SRCAP, SREBF1, SREBF2, SRF, SRY, SS18, SS18L1, SSTR5, STAT1, STAT2, STAT3, STAT4, STAT5A, STAT5B, STAT6, STAU1, STX1A, SUB1, SUMO1, SUMO2, SUMO4, SUV39H1, SVIL, TACC2, TADA3, TAF1B, TAF6L, TAL1, TCF12, TCF3, TCF4, TCF7L2, TDG, TDRD3, TERF2, TFAP2A, TFDP1, TGFB1I1, TGS1, THPO, THRA, TINAGL1, TLR10, TM9SF1, TNIP2, TP53, TP53BP1, TP63, TP73, TRAF2, TRERF1, TRIP10, TRIP4, TSG101, TWIST1, UBC, UBE2D1, UBE2I, UBQLN1, UBQLN4, UBTF, USF2, VDR, VPS18, WDR59, WDR82, WT1, XAF1, XRCC6, YBX1, YWHAH, YWHAZ, YY1, ZBTB16, ZBTB17, ZBTB2, ZBTB48, ZBTB49, ZBTB7B, ZBTB8A, ZC3H12A, ZDHHC17, ZEB1, ZFPM2, ZNF148, ZNF639, ZNF76, ZRANB2
